Paper: PMC5970251
Source: Rummagene, which extracts columns of genes from supplementary tables. Genes are given as human symbols even where the study used another organism, and not in the table's order.

Column: 41598_2018_26549_MOESM1_ESM.docx-0-Gene_name
Caption: Database codes and forward and reverse primer sequences can be found as Supplementary Table **S1**  Supplementary Table S1. RefSeq codes and primer sequences
Genes (13): ICAM3, MMP2, TGFB1, CNN1, SMTN, ACTA2, TNF, IL6, YWHAZ, PTPRC, ICAM1, MMP9, TGFBR1
